Paper: PMC11490861
Gene lists read by software from the paper's tables and supplementary files (Rummagene). Names were converted to human gene symbols, whatever the organism studied; row order is not kept.

Column: mmc1.docx-0-BAK1
Genes (6): MBTPS2 ERN1 ACTB BAK1 QRICH1 TMEM33
